Paper: PMC4076062
Source: Rummagene, which extracts columns of genes from supplementary tables. Genes are given as human symbols even where the study used another organism, and not in the table's order.

Column: 1471-2407-14-370-S1.doc-0-primer
Caption: Total RNA was extracted from PANC-**1**  Additional file 1: Tables S1-S3Table S1. The primers used in RT-PCR analysis; Table S2. The siRNA sequences used for PI3KCA knock down; Table S3. MICA and MICB expression and clinical characteristics of pancreatic cancer  Click here for file
Genes (6): MICA ERBB2 ATM MICB ERBB3 ATR
